Paper: PMC11766403
Gene lists read by software from the paper's tables and supplementary files (Rummagene). Names were converted to human gene symbols, whatever the organism studied; row order is not kept.

Column: ijms-26-00631.nxml-Table_1-Marker
Genes (7): ALDH1A1 BCL2 CD24 CD44 ITGA6 OLFM4 PROM1

Column: ijms-26-00631.nxml-Table_2-Marker
Genes (6): ALDH1A1 CD44 EZH2 ITGA6 PROM1 SOX2
